Paper: PMC3589417
Source: Rummagene, which extracts columns of genes from supplementary tables. Genes are given as human symbols even where the study used another organism, and not in the table's order.

Column: pone.0055268.s009.pdf-1-Gene
Caption: identified 65 proteins with L/H ratios >1.40 as putative BLM-induced HCC-specific 14-3-3ε interactors (Table S2–**S3**)  Categorization of the identified BLM-induced 14-3-3ε interactors and their associations with different biological processes or pathways. All of MS-indentified BLM-induced HCC-specific 14-3-3ε interactors were grouped into the specific biological processes (BPs) or pathways by using online database-Gene Ontology (http://geneontology.org/) and DAVID (http://david.abcc.ncifcrf.gov).(PDF)  Click here for additional data file
Genes (16): TAB3 LRRFIP2 TSC1 ACAP2 JAK1 MAP3K7 SHCBP1 TAB1 SPIN1 PAWR STK38L SMC2 ROCK1 FASTKD2 CDKN2A PRKCI

Column: pone.0055268.s008.xlsx-Sheet1-Unnamed_1
Caption: total of 953 protein identifications 769 of them were quantified with normalized ratios (Table S1–**S2**)  Analysis and categorization of all quantified proteins identified in 14-3-3ε immunoprecipitates. (XLSX)  Click here for additional data file
Genes (731): TMOD3 IGF2BP1 LCP1 FASTKD2 DCTN1 PTCD3 HNRNPA3 TTLL12 FASN C1QBP SH3BGRL3 PSMB5 PTS BCCIP HNRNPA0 CDKN2A EIF1 OTUD4 PAWR IMPDH2 MYO1F USP15 PRPS2 RNH1 DHFR PHB1 KTN1 HSPB1 NCKIPSD TSR1 APEH EEF1E1 NUCB1 PRDX3 G3BP1 MTAP PPIA ZYX HDX MYH9 MSN AKR1C2 HDAC6 NAP1L4 ECHS1 PABPC1 SFXN1 GID8 SNRNP200 SNRPG RAC1 CAND1 GOLGA3 UFD1 PACSIN3 PRKDC SMC1A DCAF7 PPM1G BMS1 STK24 SFN HSPA8 EPB41L1 FAM50A EIF4A1 OLA1 SF3A3 CRK TBCE RUVBL1 FH HSP90AA1 BTF3 SNAPIN GDI2 PPP2R1B RTCB PRKACA RPS25 CCT8 UBA1 DYNLRB2 PRPS1L1 PSME1 PRDX6 TAB3 WDR77 PPP2R2A MYO18A LDHB DBR1 HDAC7 TUBAL3 TAGLN2 RPL4 PTCD1 CAPZA1 PFKFB2 RPS6KA1 FAM120A HSD17B4 SERPINB6 HDAC1 NDUFS1 SPIN2A SH3BGRL EZR SERPINB5 PSMA7 GSS ANXA3 RPL9 LMNA GRHPR ANP32B SHMT2 TUBB4B RRM1 VPS26A ZNF326 EIF2S2 TXNDC12 FTL SLC25A6 ATP2B3 CRIP2 PSMA5 NSF HNRNPD LSM2 RPLP2 S100A16 MTPN DCTN4 RACK1 ATP1A1 NHERF1 RHEB TPD52 RUVBL2 UBE2G1 PABPC4 IFT25 RAB11B IGBP1 RPS6 MCM3 ACLY FERMT2 SHCBP1 PDIA4 ZC3H15 PSMD7 PRDX2 PFAS GCHFR TXNRD1 ROCK2 AK1 UGDH CCT7 L1CAM JAK1 RPS10 CYCS YWHAZ DNPH1 RDX NUDT21 GNPNAT1 NNMT ARHGDIA MRRF DNM1L TMED2 TUBB USP8 PPIL3 NIBAN1 SF3B2 MAP7 TUBB6 PFDN4 SF3B3 CAP1 EIF3L LARS1 DCUN1D1 CDC37 PPL TUBB1 BANF1 VIM ATP1B3 COPZ1 NASP ILF2 SNRPD2 SRSF5 RPL14 UGGT1 MAP1B ACTR3 SERPINB1 YWHAE DDX17 POR TPD52L2 TKFC BROX TPM4 MAP4 PDCD5 PSMC1 UBQLN1 EIF4A3 NSUN2 TBCA PACSIN2 SAE1 PPIB RPL18 VPS35 HEXA MT-ATP6 MRPS22 CDR2L GRB2 MAP3K7 EEF2 EIF3A GSN TPR FTH1 HSD17B10 PSMA6 CANX SNRPD1 EIF2S1 MTA2 PSMB7 RACGAP1 EEF1G HNRNPA1 AHNAK HMCES CFL2 RPS8 YWHAG RPS13 PLCB3 IVNS1ABP SDF2L1 ALPP ANP32E NT5C2 RTRAF ATP2A1 SPTBN2 PSMD12 UBR2 CTTN SPTAN1 LGALS3BP DDX3X TLN1 PGLS PPWD1 VARS1 RMDN1 CALR SLK PPP2CA HADHA CMPK1 DNAJB11 MYO1C PRPF4 ODR4 MCM5 GALNT6 EEF1B2 LRRFIP1 CBX1 CWC27 CCT2 EIF5B PDLIM1 IPO5 CLTCL1 DHX36 GRWD1 PHB2 PTBP1 PPP1R12A PLS3 ELOB FDPS ARPC2 DIAPH1 CNPY2 MYO1E CORO1C CLTC RB1CC1 RPL10A RPS23 FKBP3 RPS3A RPL11 HSPD1 RPL12 PGK1 PDIA6 GPI PSMB4 DDX6 HSPA4L LTBP1 PSMD4 TUBA4A HNRNPL PTGES3 CS MAT2B ST13 RPA1 SSR4 KPNA1 NUCLEOLIN TWF2 STXBP1 WDR1 RBM10 DPP7 STOM GAPDH DYNC1H1 ARL1 U2SURP EIF3F PAXX TIMM13 ILF3 TEP1 AKAP13 CBR1 HNRNPR EPPK1 COPB1 ACP1 MRPS7 CORO2A SND1 LMO7 EXOSC7 SSH2 ACTR2 EPRS1 EEF1D ETHE1 LRPPRC SUPV3L1 CCDC88A HSDL2 STK38 HSPA9 MRPL18 PRPSAP2 TRIM21 HNRNPU NUDT5 TSC1 PSME3 RAB7A SPAG9 PPP1R18 SOD2 NPEPPS COPA NTPCR PRMT1 PCMT1 ABCF1 AKR1A1 TIMM10 P4HA2 CPS1 EFHD2 MRPS10 CAPG PNPO ARPC5L CCDC88C IQGAP1 ATP5F1A MRPL12 SPIN1 CACYBP ARHGAP21 ANXA1 TPM3 RPL7 MVP AHNAK2 LDHA MAOB TFB2M RMDN3 APOO BZW2 FAM50B GIPC1 DCAF1 SET EFTUD2 LARP1 SF3B1 TWF1 PAFAH1B2 VCP SUPT5H HEXIM1 GAPVD1 SORD PLS1 GLB1 SQSTM1 UBE2K EIF2B2 RPL24 SUB1 PHGDH ARF1 CORO1B DAD1 ACTBL2 TPM1 PRKCI TMPO XPNPEP1 ENO1 DLD PRMT5 UCK2 YWHAB ROCK1 CCT6A EBNA1BP2 SMARCC2 RIOK1 SLC4A7 ARF4 PSMA2 APEX1 SEC22B ASS1 ATP5F1B ESYT1 CAPZB FBXO25 NONO PRPSAP1 DCAF8 HSPA5 OSTF1 ACOT7 PDCD6IP CLIP1 FLNB APPL2 CAPN2 RPL6 SHTN1 PRDX5 SSR3 YWHAH TKT VAPB RAD50 EIF3M DHX15 GDI1 HPRT1 EIF6 HSPH1 XRCC6 RALGPS2 CSE1L SRSF1 IPO8 DCTN2 PSMB1 LIMA1 FLNA PFDN2 LRRFIP2 CLIC1 THUMPD1 NPM1 CCT5 DSTN ATP5MF GNAI2 HIP1 RPL38 TAB1 STMN1 AK2 ECPAS TRAP1 SELENBP1 SMC2 TTLL3 SUN2 CFL1 SNRPE PARP1 DDX19B ACAP2 PARK7 CUTA HYOU1 COLGALT1 COASY ACTN1 CKAP5 GNG12 ATIC GSTM3 DDT CBR3 ERP29 CCT3 UBA6 PC ACAD9 EIF5A2 GART ANXA6 IARS1 HSP90AB1 NAP1L1 HNRNPC PARP4 ERC1 MDH2 RFC4 MCM2 UPF1 SERPINH1 RCN1 HDAC4 RPN1 CAD NMT1 CTPS1 XRCC5 RPLP0 PLEC APRT RPLP1 PSMD11 U2AF2 EIF2A CDV3 VDAC3 HSPE1 HNRNPK SPIN3 EIF4H NARS1 SPTLC1 DDB1 RPS3 TCP1 RCN2 DUSP3 PFKM RPS26 ANXA4 PPP1R3D YWHAQ DDOST TAF4 HUWE1 FBXO2 PAIP1 STIP1 BLMH TPI1 OGDH OGT HNRNPF ANKFY1 XPO1 GSTK1 SPIN2B SCRIB KIF5B SH3GL1 PRKCSH TENT5A STAMBPL1 SYNCRIP OXCT1 EEA1 PA2G4 FKBP4 RPS14 MRPS25 MATR3 SEPTIN7 RBBP4 TRIP13 CLNS1A PFDN5 RPS24 LGALS1 SPTBN1 DBN1 ECI2 MRPL11 THOP1 RPS9 CARS1 SLC25A43 PSMC2 EFHD1 NAPRT TUFM VTA1 PDIA3 DUT HSP90B1 ARF6 AP1S1 CAPZA2 FLNC IPO7 KHSRP ACTB RPL35 PEBP1 PFN1 MYO6 HDGF OXSR1 RPS16 TRIM28 GDA RAB14 G6PD CCT4 CALD1 DAP3 P4HB ELP1 PSMD6 PRDX1 HSPA1L GLO1 CMBL PAICS MAT2A TIMP1 VCL EIF5 PRDX4 GSR PSMC3 YARS1 PCNA SMC4 RAB1A TUBA1C AHCY PSMC5 RPN2 ACTN4 TMED10 DDX19A ALDOA PSMB2 MYO5B ALDOC ECH1 UMPS ARPC1B DDX5 GOT2 HDLBP TUBB3 SNRPD3 MYG1 PSMD5 RPL30 ALYREF ALDH7A1 PDGFA ETF1 PSMB3 AARS1 STK38L TYMS MRPS27 MGA STRAP TPM2 KPNB1 PIN1 RANBP9 HSPA4 PPM1B EIF2B1 PPP2R1A PKM FLII TXN WARS1 ANXA2 DIABLO ARCN1 DHX9 PDAP1 RAC2 DPYSL2 SFPQ NCKAP1 SNX9
